Source: Rummagene, which extracts columns of genes from supplementary tables. Genes are given as human symbols even where the study used another organism, and not in the table's order.

Genes (171): CEL, S100A8, CLEC4D, HCAR2, TRIM7, IL20, JAML, ITGAM, KITLG, CCL20, CYBB, TRPM2, CD3G, RAPGEF1, ERCC4, IL1A, NR4A3, KRT17, RIGI, ANK2, FGB, POC1B, REPS2, THBS1, DUSP6, IL27RA, LRP4, FGG, MMP3, ZGRF1, THY1, TFRC, PTGS2, C3, PLA2G12A, S100A9, IL10, PTPRC, HLA-DRB1, IL1B, PLAC8, ARG1, CLEC1A, NLRP3, TLR9, KREMEN1, PTGER4, MASP1, S100A12, ATP2B1, SELE, SNCG, FOXP2, CORO1A, EREG, BCAM, CEP290, KRT19, IP6K2, ANGPTL3, CSF3R, NOS2, TPO, FBXL17, PRDX2, MMP25, ANXA1, APOBEC3G, NELL1, TLR8, DEFB103A, ANXA6, TBX21, GEMIN4, IL24, IL12RB1, CAMP, APOC2, FA2H, SORCS3, PCDH17, IL5, CCR4, CLEC7A, CSF3, TLR1, CLEC4E, FOS, NOD2, MGAT4C, NCF2, CCL2, TNF, CBFA2T3, STEAP1, PTCH2, HMOX1, ACACA, CLDN10, EPGN, ITGAL, CXCL16, JUNB, IL12RB2, IL23A, LCE3C, ICAM1, SOX5, TLR6, FGA, CXCR2, CCR1, KLK6, PTAFR, NDST4, TNFAIP6, MMP9, CCR2, FGR, S100A3, APOC4, IL17A, TLR4, BIRC3, TGFB1, PRKG1, LGALS3, MPO, CLEC12A, SELL, ITGB2, IL4R, IL19, KRT7, CLEC6A, ADCY3, CYBA, IL1R2, IL17C, HLA-DRA, IL1R1, TP63, ALDH1A1, SERPINE1, SBNO2, LILRA6, TMTC3, ACP5, FFAR2, GABRB1, PNLIP, TLR2, CEP112, IL6, IL27, FOSB, AZGP1, SHB, RELB, UNG, LCP1, PLA2G7, AQP3, CLEC5A, CAMK2D, TLR7, IFNAR1, APOC3, PTPN22, HP, SPRR1B
Column: 12864_2024_10722_MOESM23_ESM.xlsx-A_Literature_Search-Gene

Genes (151): CPLX3, ZNF565, GJC2, ARHGEF4, EIF3A, ANKRD42, ZMYM2, CECR2, SLC9A9, PLSCR5, GPR148, CIMAP1C, SIPA1L3, CYP1A1, SAP18, ACTR5, SMAD9, TSGA10, XPO4, SIK3, PLOD2, SACS, PABPC1, DHRS13, PDS5B, KCNU1, PCF11, NHLRC3, CAPNS1, FAM151A, PPP1R16B, ZFP82, CREB5, NBEA, TBCEL-TECTA, ERAL1, UCKL1, SLC25A18, VAPB, MED4, SHOC2, EPS8L1, UGGT1, HLA-DQB1, TAF4, SGCG, ABHD3, PPCDC, CNBD1, ZNF512B, STX17, CBL, CYP1A2, ZCCHC7, ZNF567, SEC23A, MAML1, CP, HLTF, HLA-DRB5, IQSEC1, LATS2, ZNF14, GRIK4, FAM168B, ZNF169, PROK2, ATP12A, STRADA, CALB1, ANKRD17, MIPEP, ATR, SYNPO2, BBS7, HMG20A, ANKS6, MICU2, IL1A, OPRL1, SETDB2, TCEA2, IL17D, ZNF260, AUTS2, NUDT15, USP34, ABCA3, FBLN2, PLS1, TMEM150B, FARS2, XRN1, HMBOX1, PCOLCE2, LRRC63, P4HB, ZNF599, GON4L, DNAH12, CNTNAP4, PPP1R12C, PTPN9, ZNF382, RAB22A, CSPG4, METAP1, PROSER1, OTUD4, HLA-DQA1, ZNF737, HPS3, GRIP1, CLCA4, AGTR1, ALG5, TRPC1, PAPPA2, SOX6, GABRA2, TPD52L2, FREM2, LRCH1, QTRT2, ABCG2, EEF1AKMT1, PRDM5, PLSCR4, ARFGEF2, CCDC148, MICAL3, FAM240B, SNX33, ERF, EDC3, SLC27A6, HDAC11, TNPO1, EMC3, HLA-DRB1, DNAJC5, PLSCR1, HPSE2, LILRA6, GSK3A, SMG6, SPOCK3, N4BP2L2, LRPPRC, BCL2L13, MAPK1
Column: 12864_2024_10722_MOESM23_ESM.xlsx-B_Sweep_Genes-Gene

Genes (25): CCDC54, FAM221B, MRPL35, SAMD15, CD207, CXCL16, CAGE1, CD86, CXorf65, BTLA, C16orf46, AMER3, TNFSF4, LYAR, BCLAF3, VGLL1, TM4SF20, C8orf58, NUTM1, PIH1D2, GPRIN1, CD2, TEX26, TMEM265, PRR36
Column: 12864_2024_10722_MOESM23_ESM.xlsx-C_Genes_with_Top_Omega-Gene

Genes (344): XPO4, ERAL1, EPGN, FAM168B, EIF3A, TPO, APOC2, CBL, FAM240B, CEP112, IL17C, GRIK4, SPOCK3, KRT17, IL27RA, NHLRC3, ATR, ARFGEF2, CALB1, PRR36, ARG1, LILRA6, FOXP2, EPS8L1, CSF3R, CYP1A1, MICU2, GJC2, CAMP, S100A9, ABCA3, CAPNS1, MGAT4C, KREMEN1, PTGS2, IL27, FAM151A, C16orf46, IL17A, CYP1A2, BCAM, NDST4, PABPC1, BIRC3, CEL, NLRP3, APOC4, PLA2G7, TMTC3, THY1, GABRB1, IFNAR1, SEC23A, JUNB, AZGP1, LYAR, SMAD9, CYBB, SNCG, MED4, HLA-DRB1, BCL2L13, RAB22A, FGG, ZNF567, GABRA2, DEFB103A, KCNU1, TBCEL-TECTA, GSK3A, VGLL1, LRRC63, PLA2G12A, CNTNAP4, ZFP82, ALDH1A1, TP63, SORCS3, ANKRD42, ANKS6, TLR4, SAP18, MMP25, IQSEC1, CLEC1A, TFRC, STX17, TM4SF20, GPRIN1, CXorf65, ZNF737, CCL2, CORO1A, SNX33, ANK2, PLSCR4, MAPK1, SELE, NUTM1, ANXA1, PTAFR, KRT19, TLR8, FREM2, PPCDC, GPR148, TNPO1, ZNF382, PTPRC, C3, NOD2, MIPEP, ANGPTL3, ERCC4, STRADA, TMEM265, TRPC1, PLSCR1, BBS7, AUTS2, USP34, MPO, CNBD1, TNF, STEAP1, FFAR2, CCDC148, GRIP1, ACP5, CSPG4, CEP290, HLTF, CXCR2, TNFSF4, TLR2, APOC3, IL1R2, LATS2, CCR2, UGGT1, FGR, TEX26, CCL20, AQP3, PLOD2, QTRT2, ICAM1, ZNF565, S100A8, PDS5B, CAMK2D, ABHD3, ABCG2, CECR2, IL1R1, SLC25A18, REPS2, CLDN10, IL17D, HPSE2, SBNO2, IL12RB2, HLA-DRB5, CLEC5A, IL5, MICAL3, TLR7, ZNF599, SHOC2, NELL1, EREG, FARS2, SERPINE1, GON4L, PLS1, ADCY3, EMC3, FAM221B, ZMYM2, PLAC8, MASP1, SLC9A9, HMBOX1, SHB, CP, PTPN22, NCF2, IL6, OPRL1, LRP4, CLEC6A, OTUD4, SLC27A6, CD86, PNLIP, LCP1, IL24, PIH1D2, PPP1R12C, SYNPO2, ZNF14, MMP9, TGFB1, BTLA, XRN1, CPLX3, NBEA, PRDX2, ANKRD17, LRPPRC, CYBA, CLCA4, PLSCR5, PTGER4, S100A12, FOSB, TPD52L2, ATP12A, EDC3, GEMIN4, CBFA2T3, ARHGEF4, CLEC4D, SETDB2, LCE3C, CAGE1, MAML1, VAPB, LGALS3, SAMD15, CLEC4E, TLR9, TNFAIP6, CD207, S100A3, P4HB, CLEC12A, TAF4, BCLAF3, CREB5, ZCCHC7, NR4A3, TLR6, HP, PROSER1, PROK2, CCDC54, SIK3, PTCH2, METAP1, FGA, PCF11, ATP2B1, DNAJC5, DHRS13, ACTR5, ZNF260, HCAR2, FGB, MRPL35, FBXL17, TSGA10, PRDM5, CMIP, RAPGEF1, DUSP6, HMG20A, CCR1, IL1B, FA2H, CD3G, TRPM2, ITGAL, IL4R, SOX6, ITGAM, NUDT15, AGTR1, CD2, IL1A, DNAH12, POC1B, UCKL1, TCEA2, IL19, UNG, PPP1R16B, SACS, FBLN2, RIGI, ZNF512B, IL23A, TMEM150B, HMOX1, AMER3, KRT7, HLA-DQB1, N4BP2L2, CSF3, SELL, PCOLCE2, ZNF169, PCDH17, CCR4, NOS2, HPS3, PRKG1, SIPA1L3, ANXA6, SPRR1B, ITGB2, CLEC7A, SMG6, APOBEC3G, ACACA, FOS, HDAC11, ERF, CIMAP1C, RELB, EEF1AKMT1, KITLG, IL10, TRIM7, SOX5, C8orf58, THBS1, LRCH1, SGCG, ALG5, ZGRF1, HLA-DRA, TBX21, JAML, HLA-DQA1, IP6K2, IL20, MMP3, CXCL16, PTPN9, PAPPA2, IL12RB1, KLK6, TLR1
Column: 12864_2024_10722_MOESM23_ESM.xlsx-Sheet1-Gene

Genes (297): LRPPRC, C8orf58, CSF3, IL12RB1, NUDT15, XRN1, PTGS2, SHB, FBLN2, OTUD4, SIPA1L3, HLTF, MASP1, PTPRC, HPSE2, DUSP6, SACS, CAMK2D, BTLA, TLR9, IL1A, ATR, MED4, NELL1, CREB5, UNG, PAPPA2, CSPG4, ANKRD17, CLEC6A, PRDX2, PRDM5, IQSEC1, EIF3A, GON4L, SIK3, MAML1, BBS7, PDS5B, HLA-DRA, ABCA3, PABPC1, PTAFR, EMC3, SHOC2, SMG6, KITLG, STX17, EEF1AKMT1, STRADA, RELB, FA2H, PTGER4, FOSB, XPO4, CIMAP1C, TRPM2, DNAH12, SNX33, CNTNAP4, HP, BCAM, GEMIN4, CLDN10, TPO, UGGT1, CMIP, PTPN9, HPS3, BIRC3, ANGPTL3, CLEC1A, ZNF567, ZNF565, LATS2, PLSCR5, METAP1, RAB22A, CYP1A2, ZNF382, KCNU1, IL17A, CECR2, ALG5, ERF, S100A3, TPD52L2, NHLRC3, PTPN22, CP, GABRA2, PLSCR4, CEP290, TLR4, POC1B, HCAR2, CXCL16, PRKG1, ARG1, SOX5, QTRT2, MICAL3, TNFAIP6, BCL2L13, SELL, GJC2, PLOD2, CLEC7A, ACACA, IL27RA, AQP3, IL20, SBNO2, THBS1, TMTC3, HMG20A, IL24, ANKS6, PPP1R16B, ERAL1, TMEM150B, FOS, S100A9, FBXL17, ITGAL, EPGN, TBX21, CCR4, ZNF599, MIPEP, CNBD1, IL17C, CAGE1, REPS2, JAML, CYBB, ABHD3, IL1R2, FGA, MMP9, FFAR2, SAMD15, HDAC11, TCEA2, CCL2, CCL20, ICAM1, ARFGEF2, CCR1, CBFA2T3, SLC27A6, AGTR1, SNCG, NR4A3, SEC23A, ANXA6, PPCDC, MGAT4C, CCDC148, NCF2, CD2, CALB1, SGCG, HMBOX1, HMOX1, ACP5, PNLIP, KRT7, CBL, TEX26, ZFP82, PLSCR1, ANK2, CXCR2, IL5, CLEC12A, CD3G, STEAP1, MAPK1, TFRC, LRP4, CXorf65, SELE, C16orf46, N4BP2L2, KRT19, MPO, GRIK4, FARS2, PLA2G12A, ANXA1, PCDH17, FAM168B, OPRL1, TGFB1, TRPC1, GABRB1, APOC3, NOS2, TLR2, TMEM265, KLK6, CLEC5A, ZNF260, C3, CEP112, ZMYM2, CSF3R, SETDB2, KRT17, EDC3, SPOCK3, FGR, SERPINE1, NOD2, IL10, FAM221B, PTCH2, ZCCHC7, UCKL1, APOBEC3G, PCOLCE2, LRCH1, CYP1A1, RIGI, TNPO1, ATP12A, ERCC4, ITGB2, MICU2, NUTM1, ZNF169, VGLL1, SORCS3, SLC9A9, ANKRD42, MMP3, TLR8, ATP2B1, CORO1A, IL6, NBEA, ADCY3, ZNF512B, CCDC54, ALDH1A1, FGB, SAP18, AMER3, TNFSF4, PLS1, IP6K2, LCP1, FOXP2, BCLAF3, KREMEN1, GRIP1, DNAJC5, VAPB, GSK3A, NDST4, CPLX3, IFNAR1, IL12RB2, AUTS2, PIH1D2, CCR2, EREG, USP34, PROSER1, IL1B, SOX6, TP63, RAPGEF1, FGG, DHRS13, LGALS3, LRRC63, MRPL35, SMAD9, TBCEL-TECTA, CYBA, TM4SF20, FREM2, IL19, IL1R1, PRR36, IL27, CD86, MMP25, SLC25A18, S100A8, PLAC8, NLRP3, PLA2G7, CD207, S100A12
Column: 12864_2024_10722_MOESM24_ESM.xlsx-Sheet1-Gene; 12864_2024_10722_MOESM30_ESM.xlsx-2lnl_Tests-Gene; 12864_2024_10722_MOESM30_ESM.xlsx-lnL-Gene; 12864_2024_10722_MOESM30_ESM.xlsx-M0-Gene; 12864_2024_10722_MOESM30_ESM.xlsx-M1a-Gene; and 6 more

Genes (2466): LARP6, FHIT, TMEM186, CMPK2, ABHD13, UACA, MRPL44, PMEPA1, SP1, SERPINI1, LRPAP1, GORASP2, AP5M1, HELZ, MMP24, C6orf163, YJU2B, INPP5K, POLR1H, DTYMK, PEX12, CD74, DYNLT4, CNNM2, KIAA0408, ARHGAP39, FIBIN, SPATA22, ZFYVE16, MAP2K7, EREG, PSMD5, CIART, ASXL3, NFIL3, TWSG1, SGCB, FBXO5, CIMIP4, CFAP107, LIM2, GID4, PRKD3, GID8, ENDOU, CLDN12, NOA1, CCNG2, TMEM200C, MS4A1, TMEM87B, PITHD1, ICE1, FEN1, NWD2, CUTC, NIT1, KHK, FNDC1, NPY2R, C9orf78, GJD4, ILDR2, F3, REXO2, KITLG, EFNA3, TIRAP, DAG1, GRAP2, NPEPL1, HIVEP3, CLEC11A, MCIDAS, KCTD21, CCDC127, TRH, GSTZ1, PHF23, TBC1D21, BARHL2, IRGQ, MAK, DDIAS, CIMAP1D, NTS, PPP1R36, RELB, PPM1G, NMRK1, SALL2, PTPN5, RABGGTB, CDC42EP2, RAPSN, TSLIG2, KLHDC7A, CRYM, GPR84, L3HYPDH, ZBTB5, DMRT2, LSM7, TMEM14A, NUP54, ORC6, APOLD1, OXSM, MLF1, NCLN, ARSK, SERTAD3, ZC2HC1A, TMEM168, LRRN4, TNFAIP6, SYNPO, OTOR, RNF13, ZDBF2, ACKR1, TACC1, PTGR1, BNIP1, TOPORS, ENAM, SLBP, NUP42, MIA, EXT2, TET2, DDRGK1, RSAD2, UMPS, PSMB8, NME5, TREML1, TCIM, EMP2, PHF14, TNIP2, FBXO22, GMNC, VPS25, ANGEL2, ZNF292, FBXO30, HNRNPUL1, DRAXIN, PDZK1IP1, GPR151, C2orf42, EPCIP, CD200, PPCDC, PRPF40A, FOS, PM20D1, MDP1, METTL4, TMEM39B, COG4, KCTD11, GRXCR2, HIPK4, IL12A, ZC3H11D, RDH8, SSR4, GTF2B, SPMIP7, DAXX, CFAP157, ZBED6, TMEM18, DCSTAMP, TYSND1, MTERF4, CCDC160, NXPH3, GM2A, FA2H, LMOD3, GPR180, RFXAP, RGSL1, FAM221B, MECP2, TCTA, MISO1, DEF8, CEP295, SURF4, SERPIND1, LSM8, DCUN1D3, NYNRIN, FILIP1, KAT6B, ABRACL, TMEM176B, EMSY, TMEM41B, RBM46, CDCA7, ITM2C, IL13RA2, ERP44, CD69, TXLNA, THG1L, TSPAN1, FKBPL, ERICH1, ZNF410, PIGZ, ZBTB1, QPCT, IL17B, LRAT, C7orf25, MMRN1, CD2BP2, GOPC, RNF186, GPER1, TAF2, C4orf33, MRPS30, HPS3, MFN1, AKAP11, KAT14, VSIG2, AKIP1, ANKRD13C, SKOR2, PKMYT1, ABCE1, MLEC, KCNMB3, MSANTD4, ZUP1, SERTAD4, PIH1D2, APCDD1, ZC3H6, SYT12, HLX, TMEM59, FBXO40, MKRN2OS, C8orf74, CCDC83, MRPS35, VSTM5, PAH, FKBP3, SPG21, PIK3R4, HK3, GK5, GINS3, CCDC117, CYP24A1, ZNF831, SNRPD3, ZC4H2, ABHD11, HELT, DBNDD1, NPY5R, CAP2, CCDC166, RNF139, XPC, TADA3, TCAIM, VWCE, MRPL14, ZNRD2, HSPB8, SENP5, DTHD1, GRPEL2, RNF32, COQ7, MYOZ1, OTUB2, RBM45, MACC1, CYBC1, CSPG4, E2F1, PSMB4, EMP3, STX11, NDUFS3, C6orf47, ATF7, TSTD2, COCH, ZPBP2, DOK4, RBM47, KAT7, GNG13, EIF6, RAD1, AGFG2, PRRG1, SNRNP70, TSLIG3B, FAABTP, NHEJ1, GUF1, SULT4A1, PPP1R12A, BAHD1, BTBD7, LRRC46, ASPRV1, YBEY, RWDD2B, ADGRG6, CRK, LRIF1, SYNPO2, FKBP7, TMEM100, HOXD12, NRIP3, PRPF40B, SCN3B, NRF1, PIGX, CYB561, KIF24, COG8, MCAT, EDN1, ATP13A4, BCDIN3D, TSGA10, VASH2, KNCN, TMEM252, MMP27, ECI1, CLN8, TMEM41A, WIPF2, CRTAM, SDC3, LOX, PM20D2, SMG8, IL13RA1, SAP25, RPP40, TRMT10C, RALGAPB, HMX3, NWD1, WDR33, HIPK3, TOP3B, MYF6, S100A5, PRDM8, SECISBP2L, P2RX5, BSND, CD81, TRMO, ZNF609, MBD4, PRR30, CCDC54, SLC37A4, FLRT1, IL7R, SOCS7, USO1, THBS1, CFAP45, SLC38A7, RBM48, RMP64, CACFD1, SAMD7, SLC39A9, GAN, MED31, NLRC3, MTFMT, TSN, THNSL1, LDHD, CD86, WDR24, LALBA, ALKBH8, SYNDIG1, CEP170, PGAP4, JAML, BRS3, TPGS1, ZNF148, MB21D2, INPP1, HIF1AN, MRM3, SACK1F, ZMAT3, SAMD15, NUCB1, NEDD9, THBD, CENPO, C11orf52, CEP44, RIC1, COA7, SMPX, NDUFC2, MRS2, TMEM268, DCTN4, LAMP3, SYDE2, SEMA4G, TMEM255A, GAPVD1, COIL, PRR16, ENC1, DOK3, VSTM2B, TSC1, ADGRL2, TYW2, NOM1, TSPAN13, DCAF10, ERMN, PIANP, NHLRC1, COQ5, PGBDF, MSANTD1, PDIA4, TNN, NOAZFP, FBXO24, DNASE2, SLC61A1, LYPD3, DPF2, TLR8, NGF, TOB1, MEDAG, ZFTRAF1, HERPUD1, IL26, ANKRD34B, DHRS7B, EBI3, CHCT1, LBP, ZDHHC22, TICAM1, NDNF, EMC7, DHDDS, AKAP12, LRRC30, FAM181B, TOP2B, NSUN4, PLCH1, OTUD1, CHODL, POLR1B, FDXACB1, TIFA, ASCL3, NUP58, IBSP, FAM3D, PDZD11, OLFM4, B4GALT5, RECK, DRC5, KBTBD3, PUS1, TMEM130, SPON2, AP5S1, NR1D1, METTL6, ARL14EP, IQCN, CNR2, PHAX, PDLIM4, EMC4, TMED8, KDF1, GPRIN3, LIG3, TTI1, MUSK, CRNN, LAP3, ELF5, BAG5, CCK, SLC25A19, PSD, TMEM237, GPATCH8, C8orf58, CBY2, SPAG5, LRRC47, MORN3, ZNF407, NR2C1, NPHS2, MYLIP, RIC8B, HAUS3, STC2, RSPO3, CLUL1, XIRP2, ZFTA, STX12, ZNF804A, CDCA7L, FBXO43, NHSL3, NCAPG2, CDO1, LRRC23, ZNF518B, KIAA0232, MTIF3, OLFM2, STAM2, NIN, MOCS2, HRH1, INHA, ZFAND2B, RHO, APOA4, SPMIP10, FKRP, NAE1, TMIGD1, HMGCS2, FKBP4, MAT2B, VPS37D, GJA8, C21orf140, BSPRY, FNIP1, NOP9, ABL2, MRPS14, SCN2B, ATOSB, EIF2S1, GOLGA4, BRAT1, ZNHIT1, HOXD10, METTL26, CREBL2, CADM4, C5orf15, GTF3C2, DNAJA3, RGP1, TULP3, SLC35C1, CST7, TMEM35A, TMEM174, ST8SIA3, SIKE1, RORB, ZFPM2, CCDC28A, STIMATE, TMEM52B, BORCS8, APIP, SLC9D1, MNT, ADSL, SLC2A8, PCYOX1L, PWP1, PAK1IP1, THAP7, POPDC3, MRE11, KLF5, NDP, HSPBP1, NTAQ1, CCDC181, RBBP9, CLDN23, HNRNPR, AMER3, EVI2A, VKORC1, ACOD1, IDNK, CHD1, R3HCC1L, AHCTF1, LAMP5, PLS3, EGLN2, SPATA25, GDNF, PHETA2, RCAN3, MTERF3, STARD7, SAXO6, CYGB, BCAR1, SF3B5, MRPS34, HARBI1, CARTPT, AGO1, NKPD1, ALKBH5, FBH1, ITPRIPL2, INO80E, CTDNEP1, MSL2, PATE2, SYNM, ASB17, TNFSF18, SLC35A5, SLC22A17, LDB1, KASH5, CIMIP6, CREB3, STING1, SETBP1, CIAO2B, HSPA13, NF1, MLC1, FKBP15, CRBN, BAZ1B, PTF1A, UQCC5, KCNK18, CD93, CEBPZ, POMK, CCL17, RTCA, PXYLP1, SPMIP3, MRPL45, EXTL3, NIBAN2, VPS28, ZEB1, TIMM10, BBS2, NAB2, NDUFA8, GUCY1A1, FBXL16, BTLA, PGLYRP2, NDUFAF7, HDX, SF3B3, PTER, PYROXD1, CALB1, ANGEL1, SPON1, PTGIR, PPP1R42, DEPDC7, RIN3, CNTF, SDF4, KCNE4, APAF1, G2E3, GPR82, CSF3, INIP, TCN2, FOSB, VPS18, TMEM25, MFSD6L, CNTD1, BAZ1A, DDO, MAIP1, FASTKD5, MOCS3, VPS37A, MARS1, AHDC1, STMND1, SMCO1, IL2RB, PSTPIP2, PIGV, INTS5, MAP7D1, IFNGR1, NFAT5, PTGES, SIAE, HDGFL3, FBXL18, NDUFAF1, TTC23, ADAD1, LMTK1, SOX30, TTF2, HLA-DMA, ADNP, NPHP3, HSD17B8, CALHM5, MSC, TDRD5, REP15, SDC4, HCCS, TMX1, WDTC1, PSMG3, SPICE1, PSTPIP1, ZC3H12D, SRF, SUSD5, GGN, EBNA1BP2, ZNF451, SOSTDC1, CNPY3, UTP3, PHYHIP, CYP7B1, ZSWIM1, NPPA, FAM180A, TMEM35B, PSMD6, AAR2, SOCS6, RAI2, COPB1, SAAL1, TBX21, DMC1, PERM1, MGST2, CXCL10, LACTB, SLC38A2, CD79A, VGF, ATXN1, PLA2G2F, ESF1, ARL10, CPAP, BCS1L, SFPQ, NRSN1, TMEM192, SPHKAP, DNAJC22, IL23A, WASHC5, FAM131B, MTRES1, GFUS, MRPL35, C12orf43, WDR89, THEM6, B9D1, PPP1R17, SOD3, PLCL1, ERRFI1, PINLYP, DCK, SAXO5, TRIM8, GOLPH3, CBLIF, TRIM13, CH25H, ALPK3, FBXL8, CCDC177, SIN3A, THAP11, AFTPH, PCGF1, USF3, GP1BA, TMEM165, FADS6, TFCP2, OBI1, CXCL16, SUMF2, MCM4, CD84, ARID4B, RC3H1, NUP160, CXADR, KCTD9, ZBTB4, SYBU, AIRIM, C10orf71, CMTR2, WDR83, IL15, SERPINI2, PPARGC1B, MRI1, TSEN15, PRR7, ANKRD63, SYNC, NOP14, AJUBA, MAP10, EIF1AD, PDZD9, WEE2, LRFN1, OSER1, PLAA, TMEM59L, CAMK4, STX16, MRPS22, TMEM121B, CLEC14A, MANBAL, NOG, ARID1A, GUK1, MTG2, ITFG2, SMIM13, PTGER4, USP8, FAM107A, RNF133, LMAN2L, MRPL32, RAVER1, FGF23, GPR101, TMEM179B, ATXN1L, NEURL2, GUCA2A, IGSF8, OARD1, ACIN1, PRR36, WDR13, DGCR2, CMTM4, DKK1, MINPP1, SLAMF8, ZNF106, LHFPL2, NXPH2, NUDT19, PLA2G7, UGCG, TOR4A, CIMIP7, TAF7, SLAIN1, FAM43A, JCAD, TRERF1, METTL9, OMG, ALKBH4, AGRP, RUSC2, SMAP2, KCNE1, CIMIP1, NTF3, KTI12, SLC22A3, CADM1, SGO1, PRRT1, C6orf120, TSR3, FOXH1, TTI2, PRELP, BNIPL, CEP126, SPP1, CAGE1, PHIP, AKAIN1, SPA17, DLEU7, ZDHHC23, B4GAT1, LCMT2, MRPS2, PAQR8, DYRK3, SNX22, CAPZA3, PLEKHG1, UXT, MINAR2, ZNF318, MTRF1, RSBN1, RAG2, SNAP25, FGF21, TMEM200A, RPAIN, TFAP4, LRRN1, FHDC1, TRARG1, STX19, COASY, HSPBAP1, EIF3A, TMEM106A, TMEM222, PJVK, ADPRM, SLC45A3, SPATA2, TMEM200B, PEX2, ACP5, ARMC6, POR, CDKN1A, MEIG1, SEMA3E, IDE, RBKS, MTF1, TAB2, CCDC182, FRS2, KRT222, ATOSA, TLCD5, ARID4A, LRRC8D, ZBTB38, COLEC11, FANCF, KLF10, EPC2, RNF8, SHISAL1, SH3BP5L, RPRD2, LBX1, SNX20, UQCC4, ABHD10, CLRN2, EPOR, SLC35F6, TPBG, LYRM2, KIF18A, CCDC196, FAM161A, NME7, KLHL33, HDHD3, PAXBP1, DESI2, ENKD1, GLRB, CMTM3, SLFNL1, YAE1, TLCD4, POLH, FBXO3, ANKRD34A, PIRT, TSGA13, DNAAF2, NFE2L3, HOMEZ, TASOR, SLC10A1, SSPN, CTNNBIP1, NFYC, SPAG4, CD79B, STK11, DDIT3, MGA, CTNS, ANKHD1, RGL1, DCP2, CALD1, PHF13, GAP43, ILDR1, UCN3, CIMAP1C, SPMIP8, TMTC3, SYT11, PTCHD1, ANKRD50, IL38, CNGA3, FAIM, SLF2, RILPL2, CCDC3, YTHDF3, ZNF830, DBR1, GRP, ANKMY2, CCDC32, TMEM150C, SLC39A13, C1orf50, CFAP97D1, MPZ, APOF, STBD1, BRINP1, UROD, ARIH1, GPR176, SIX4, TIMM21, GADD45GIP1, TMPRSS11A, MSRB1, SMC2, KCNN4, MBLAC2, ENDOD1, SLC20A2, DBX1, ABHD15, CCNJ, PCMTD1, TRIM42, LGALSL, B9D2, TTC33, ZNF462, TMEM54, NPPC, GSC, CBX8, ADGRF5, GSE1, PMPCB, WASF2, SKA1, LIG4, PHPT1, BCLAF1, MRTO4, CCNJL, EFNA1, THPO, FABP6, C1QTNF4, KRTAP7-1, BHLHE40, CCDC180, SLC30A8, NUAK1, C19orf67, VPS29, CASP2, R3HDM4, APOA5, KLF3, CHCHD1, MTUS2, IRAK4, UBXN8, ATP6V1C2, ROGDI, TBC1D13, SPATA9, FGF3, CCP110, MGAT1, PHYHIPL, CCDC73, IL10, NR4A1, MATCAP2, GKN2, CRYBG3, EGLN1, CTLA4, CBX2, RNF14, IP6K2, GAL3ST3, AQP11, SKIDA1, DMAC2L, MISP, UBN2, GEMIN6, ARMC12, CD2, TECTA, EPM2A, SPINDOC, TEX26, SLC16A4, MPZL3, CAV3, RNF38, VSTM2A, ZNF414, SLC39A7, TXLNB, TRIL, IBTK, TRIB3, ABCB7, RILPL1, LRRD1, TTC21B, SNX16, RHBDD2, LITAF, MYMK, DCDC2B, LAMP2, CHEK2, LRRN4CL, MAVS, PIGM, PGF, USP47, RRP15, TECPR2, INSYN2B, GPRIN1, GRB14, CLDN11, ASCC3, FMR1, USH1G, JPT2, EHBP1L1, CER1, EMD, SH3RF1, KDM3A, SLC10A2, GSKIP, TSPAN3, DNAJC28, MUC15, ARL4C, HDDC3, LEAP2, SLA2, MSS51, ZNF644, DNAI4, TRAPPC1, DMP1, NRIP1, DCPS, RFWD3, GMPS, NGB, HEY2, MBD6, SAYSD1, CTHRC1, BRMS1L, PLEKHO2, SWSAP1, RNF148, NOPCHAP1, CA8, NAIF1, HPS6, C15orf61, ZMPSTE24, P2RX3, ALG14, OGFOD2, DNAJC30, UBN1, FOSL1, FAM184A, SIGIRR, ADPGK, GPNMB, DENND10, DHCR24, TSPAN18, KRT39, MYPOP, KLHL23, A4GNT, MPRIP, NFKBIZ, DRC10, DISP1, GLTPD2, C1orf216, CPLANE2, CCER2, PI16, TIGIT, RTKN, PATL2, KIAA0513, PGM3, MRPL10, CSRNP1, TMEM74, DBP, MAGIX, FDFT1, RBBP6, ANKUB1, C9orf72, CCNB1IP1, EDARADD, HYCC2, WDR6, PLEK2, MIMS1, GRIN3B, SHFL, ARMCX2, ZSWIM7, IL36RN, POLG2, PLPPR1, DNTTIP2, BBS10, IL9, LXN, CIPC, NODAL, RABL3, ADCK2, CYP17A1, SBSN, IGFBP4, TCAP, NOL8, COX4I2, C5orf63, RICTOR, METTL14, ZC3H10, VEGFD, BORCS7, TXNDC5, ARRDC1, DORIP1, NKX2-2, TMEM81, MFAP3L, CHRM3, AMN1, DYNC1I2, SSMEM1, CSF2, USP54, SACK1B, AKAP8, NKX2-3, RER1, CEMIP2, MFHAS1, ZDHHC12, ITGB8, TMEM263, LRRCC1, IL20RA, TBCCD1, THUMPD3, BID, STARD5, STEAP1, LMOD1, TP53I13, PPM1K, XIRP1, SRRM2, CNMD, ACADL, ZDHHC2, MEF2A, CGA, FIBP, VTN, BSCL2, TCHHL1, EXOSC7, TMEM125, SENP6, HIVEP1, FSCN3, SEC16B, PRKAA2, LRRC73, CFAP210, PDYN, PTGR3, AAMDC, KMT5A, EME1, USP35, ESCO1, BCL10, RFX7, CACTIN, GBA1, TMEM38B, LIN37, MCRIP2, VCPKMT, LYL1, PCMTD2, IL20RB, TMCO2, ELK3, APOD, NUCKS1, LSMEM1, STRC, TRMT5, ASTE1, PTHLH, VGLL3, FERD3L, BRME1, KCTD4, GINM1, SFRP2, PNISR, SLC66A1, GPRIN2, GPR141, TNFRSF1A, ANKRD40, ADM, CEP162, SDC2, TBK1, CLDN16, LYZL4, WHAMM, POLE3, RMDN1, CCPG1, CIMAP2, METAP2, UHMK1, ZNF281, POP5, CTNNB1, SPATA2L, ABTB1, BDNF, CCDC97, ABHD8, ZSWIM3, PLCD4, LSM11, ATP10B, LIN28B, GSDME, BCLAF3, ARFIP2, OCSTAMP, ALAD, APOE, HEYL, RTL1, FANCM, FAM8A1, TMEM129, MYORG, MYOD1, CENPN, RFESD, P2RX1, WHR1, DIABLO, NRSN2, C3orf70, MZB1, ZBTB25, CGRRF1, CNPY2, HOXC12, VGLL1, CLINT1, DUSP23, ABCB6, NR2C2AP, DNAJC24, MTG1, MFSD6, MB, NFX1, LGALS8, BHLHE41, PTPRZ1, PTGES2, JAM2, BLTP1, TXNDC15, TIMP1, METTL3, LRRC8A, RMND1, SLC29A3, BLTP3A, CMTM6, CTSC, KCNRG, CCDC125, CST6, EFHC1, IL12B, DMRT3, ESM1, TMEM240, PSMB11, NRBP1, RASL12, TMEM74B, PODXL2, C3orf52, SACK1A, NPFF, FSTL1, ALDH8A1, ALG3, PRDM1, RGS9BP, GPR22, MBLAC1, KIF2B, FBXL7, MAP2, PLCG2, DKK2, INTS14, NFU1, PSMG1, ATOH7, LRRC71, EBP, TAX1BP3, LRRC3C, DMRTA1, C5orf22, FRS3, PDZD8, NDFIP1, TOB2, EXOC1, SDF2L1, MAP3K19, MOSPD2, FADD, GPR149, ARL14EPL, ZNF646, WDR64, SNRK, RNF111, FGL2, SMG5, PRDM4, CFAP206, MAP3K8, BAMBI, KRTCAP3, PMVK, TRMT6, TMEM119, SHBG, OMD, RESF1, CENPL, REG4, RAB11FIP2, CITED2, RO60, OAZ3, LRRK1, TMEM38A, MRPL37, CANT1, PAX6, PIGS, SIX5, POP1, PROSER1, MARS2, ARC, ELMOD2, CBLL1, RRP12, DSCC1, GATM, MICOS13, KRTAP16-1, EHHADH, PHF6, ZNF469, CYP7A1, EBPL, PRAM1, LUZP1, CLEC3B, DEUP1, CXorf65, MIS12, AASDH, ZER1, PLVAP, WASF1, ARNT, DSG2, SAMD10, FAAP24, BHMT, SLC35E4, ORAI3, LAYN, SPRYD3, NCOA1, HTR3A, NUDT7, PDE12, FBXO9, RNF151, USPL1, MRPL34, SYNGR4, CEP68, SLITRK6, TEX30, VRTN, TARDBP, ARRDC5, HDAC11, DHTKD1, ARL6IP6, ZDHHC4, INTS13, BORCS6, ZNF518A, CLN5, C3orf18, TNFSF4, CUEDC2, CFAP90, RIC3, PXMP4, ZNF507, TNFRSF21, MTERF1, FIGNL1, FASTKD3, LNPEP, NPAS4, GDPGP1, GLOD5, WRNIP1, RSPH1, TMEM131L, FKBP6, RIOK1, PXMP2, OAF, RIPOR3, FAM181A, CD83, CMTM5, PMM1, SCO2, HOGA1, RNFT2, KDM7A, CCDC86, COL26A1, CD276, MTCL2, PDCD1, TM4SF20, STYXL1, LRRC18, ZC3H13, ERLEC1, E2F3, LGSN, MED18, RWDD3, CSF1, PLPBP, KRTAP11-1, RMI1, CLRN3, TNFSF8, KAZALD1, SYNDIG1L, SST, PHLDA1, FBXO16, RORC, TMEM95, LRRC8E, SND1, CD207, MRPL2, DLL1, DSEL, TMEM115, FAM237A, CRLF3, LTO1, IRAK1BP1, TRIM71, NUDCD3, RBM15B, TOLLIP, ICOS, FLRT3, MDC1, MFAP3, CCNO, C11orf16, XRCC2, MED30, MAP1B, TIFAB, SPACA9, GUCD1, YARS2, SPRY3, PEX26, FITM2, SIT1, CCDC42, MLX, KHSRP, TAFAZZIN, KIF3C, SLC46A3, TIGAR, SLC2A12, IL27, LONRF3, URB2, CYBA, PAX4, HIVEP2, STAT6, AJM1, LEP, OXNAD1, TMEM128, NDUFB2, GPR50, PTH2R, MORN5, PATL1, DIO2, PKDCC, MACIR, GPR160, CAV2, PEX11B, GBX2, BLOC1S3, WASF3, BLOC1S2, HMOX1, VAPB, PMCH, GDF15, SLC39A6, CCL22, TMEM265, KIF16B, C9orf152, HOXA5, SNX11, DNAJC25, TLCD2, GFRA3, METAP1D, SPDL1, TEFM, FEZ2, HEMGN, MAD2L1BP, CFAP119, WBP4, MTMR9, C18orf54, ZBTB21, HPGDS, KLHL34, APC, STAM, DCAF11, ADNP2, NKRF, SACS, PEX1, KIF20B, A4GALT, GPN3, NDUFA10, ADPRS, LRRN3, SLC22A7, PGAP2, PDC, RNF115, XCR1, BLZF1, SERPINH1, TMEM247, UPF1, TENT4A, HENMT1, MVD, ABRA, ZNF804B, TCF20, MRPS25, UBXN10, BEND3, SHLD1, OSBPL11, AGAP2, IL17RA, HAUS1, SPOCD1, ANKRD16, PEF1, IL21, DCDC1, FAM217B, TADA2B, PRIMA1, MMP20, JAM3, XKR9, JAK1, MTERF2, GPR137C, LAX1, TMED6, ACHE, CRHBP, KPLCE, RAB11FIP1, B3GALT6, SLC35A1, CCDC70, PDCD1LG2, TPRG1L, BCL2L14, SLC67A1, CYP39A1, TMEM51, KHDRBS1, SGTB, MLYCD, TRIM32, CACNB3, TDRD1, FAM149B1, GDAP2, TASL, MAP1S, CYP8B1, COL8A1, CDKN2AIP, RBM42, ACADSB, SLC45A4, ZC3H12C, CIAPIN1, YLPM1, BACC1, RHBDD3, CHGB, RABAC1, TP53INP1, SERINC4, NSUN5, TTC36, NAPEPLD, ATOH1, FAM114A2, SELENOM, LYAR, ZRANB1, CDIP1, GCM2, PENK, MRPL15, SLC17A5, SUPT7L, RCHY1, ZGLP1, DNAJC5B, ECHDC3, HES3, RTN4, LRP12, EXOC8, GDF9, GNMT, KLHL11, JAK2, PEX13, SPI1, ATP1B1, CCDC89, ASTL, SLC35B1, ERCC4, PPP1R15B, FAM124B, PREB, TTLL4, STIL, NOP58, EXOSC10, EPYC, TMBIM6, TRIP13, ELAC1, RNF26, DDN, TYW5, MTNAP1, SAMD14, RTKN2, PIH1D1, FOXJ1, PRDM2, SCG3, PRNP, PDCD6IP, TEX15, OSTN, TRMT61B, ATP6V1C1, SLC35A2, SPRED2, BOK, CFAP97, PGD, CNOT2, ITIH5, NUP43, HSDL1, SYNRG, EDEM2, TNFSF11, TECTB, KRIT1, CFAP276, PPP1R18, IQCB1, MRPL43, NKX3-2, SEC22B, LRRC72, LIN9, CCDC141, SUSD6, APLF, ING3, BATF2, NAMPT, LRRC8C, LMTK2, TEF, SACK1E, PRORP, PUSL1, PPIL4, GPATCH11, BCCIP, ACP7, ABT1, RITA1, POPDC1, RETREG1, SLC32A1, WAC, DDHD1, WASHC4, ABHD12B, RIOK2, SMCR8, NPC2, ECT2, IGSF6, ZSWIM9, PPIL6, FAM171B, SLC24A5, SYT13, CEP192, TMEM179, PAQR9, PDK3, DCPH1, FNDC11, PPP1R3A, HBP1, APMAP, TMEM269, GRTP1, STAP1, TMEM266, BRD10, MYOG, BHLHA9, FSHR, LRRC10, INKA1, RNF185, TMEM171, COL8A2, PROCR, POC5, C14orf39, CCDC185, RNFT1, RAI1, DUSP12, LIF, PLEKHA8, BPTF, LRRC14B, ATG4D, SENP8, CLSPN, HEBP2, CNTFR, HEATR6, ANKEF1, POPDC2, TOX2, RP2, HSPB9, SNPH, DSN1, LRRN2, EMC3, LMAN2, TRAF6, MDN1, ADAMTSL5, CCDC124, NAGS, ERP29, LZTS1, ZNF608, PRR15L, PIK3C3, INSIG1, PRRG4, MOGS, NAT9, FFAR4, HEATR9, COG1, FAM185A, PNOC, VAMP4, PCGF5, ZMYM1, GLCE, MCU, ZNF346, BAG3, SCO1, ISG15, NCKAP5, EIPR1, LYSMD3, PAOX, MGAT2, SPEN, FAM168A, GSTCD, TNF, CCDC112, FNDC5, TMEM169, CCDC87, DENND11, ZEB2, TSC22D1, TNFRSF17, GPR171, OSGEP, TMEM79, ANKRD60, ALG11, GPATCH3, OTULINL, CA4, DAZL, GPR75, SUPT16H, TMUB2, METTL27, TBCEL, CEP57, FNDC4, TXNL1, RSPO1, XPA, USP42, CEP63, NKTR, CCDC122, HSPB1, SAMTOR, PDLIM2, RBM43, SYNE4, IYD, FASLG, CBX4, MYDGF, CAVIN4, DMRTB1, CLPS, FAM131A, TREM2, ALKBH2, SLC46A1, PAQR7, AVEN, NIBAN1, GJD2, SLC33A2, MTFR1L, C6orf118, PMM2, TMEM106B, CLEC1A, CPSF2, FAM20A, CYB5R5, AREG, SNAP29, TEX46, GINS4, NATD1, POGLUT3, SOWAHB, TMEM26, RP1L1, ALKBH6, GEMIN4, LATS2, COL6A6, PLCXD3, SLC35E1, GAB1, TTPAL, IFI30, PARPBP, PDE9A, MCRS1, CCN6, BCKDHA, SRFBP1, NIPA1, MYCT1, NFYA, HEBP1, FOXJ3, RRP8, YTHDF2, UGP2, SLC35H1, ASXL1, CATSPER3, AFG2B, C1orf94, FGB, DIS3, SLC46A2, RNF20, MNS1, TAB3, CYYR1, STRADA, CLCF1, C11orf68, METTL5, SNX10, GPANK1, CASP8AP2, ST8SIA5, PEX16, LRP2BP, MALL, DBNDD2, SLC16A2, GET3, SMNDC1, EMP1, MGAT3, INPP4A, MSGN1, ALG6, GNRH1, METTL13, TMEM132E, ASB7, LRRC19, SLC29A2, HPX, LPIN2, MMACHC, ZCCHC9, RRP7A, TRIM45, SUN5, NCOA5, TRMT61A, GGCT, PRPF4, TSPO, STARD10, GIN1, ISOC1, IL1RN, AP5B1, ICOSLG, USE1, MPHOSPH10, PIERCE1, HJURP, MMUT, HMOX2, ANKRD22, ENKUR, KCTD18, PUS7L, TIMM10B, MAL2, ACAD8, CDC37, MANSC1, SPINT1, EMC9, TADA1, RNASE10, FAM187A, IMPG2, RAVER2, SLC35E3, NT5DC1, KLHDC9, DCAF5, RUNDC1, MORC3, HAT1, SPMAP1, PRND, BPNT1, PRMT2IP, FAM219A, BLTP3B, ARFIP1, PGBD5, RBM26, MRPL24, TMEM72, PAGR1, SLC35G2, STAG3, IL22RA2, TNFSF13B, ZNF365, CIMIP2C, MAP3K12, ODAD4, SIRT5, PGM1, ETFRF1, SLC68A1, LEPR, PEX11A, MFSD11, ALG2, TCP11L2, CCDC74A, NFAM1, KLHL38, RNF180, IRF7, OMP, GOLIM4, SMPD1, PNMA8A, GAB2, AANAT, IRF5, MANSC4, RAE1, SUV39H1, B4GALT7, SLC35B2, CCAR1, TNFSF10, TRIP12, ZDHHC16, PALB2, TMEM61, POLR2G, ICA1L, COQ3, AJAP1, NUP35, ARHGAP35, TMEM139, LURAP1, CDC42EP4, C6orf132, PARM1, TMEM208, ZNF488, PLCXD2, ZNF654, HMGCS1, USB1, CD274, DUSP3, LARP7, CFAP65, PLEKHB1, MORN2, RNF222, TRA2A, BKGD, GSS, CEP135, CAV1, MUL1, GTF2F1, TRAPPC5, FBLIM1, PPRC1, ZBTB11, ASB8, HOXC10, LRIT3, RABIF, CCER1, SDHAF1, METTL1, CECR2, PDCD7, MGME1, LRG1, PPM1D, C6orf62, EGR1, PHLPP2, TFG, RAG1, FNDC9, NGFR, RUFY4, CBR4, PGAP3, CACNG1, INKA2, POFUT1, SLITRK5, RTL9, GTPBP2, POLDIP2, ATXN7L3, ARHGAP5, C16orf46, LRR1, RBM15, RAMP2, SETD7, UBE2Z, RAD51AP2, TNMD, WDHD1, MPV17L2, SPRY4, UBFD1, SERTAD2, ESRP1, HELB, EDAR, SPAG8, LUC7L3, LRFN2, PIK3CG, SNTN, SLC66A2, TRIM56, BRPF3, PCYOX1, RNF182, LRRC28, CABP4, CDKN1B, PAMR1, MLF2, PIGA, DNAJC5, KANK1, TMIE, ALX1, ARL6IP5, AHSP, SH3BP5, NR4A3, CCDC80, RGCC, PLEKHA1, NUTM1, PGS1, PDHX, CDT1, MBOAT4, YIPF2, BTBD17, SERPINC1, SETD9, CREG1, DHX9, TMEM68, FAM199X, WEE1, INTS7, RNF216, TTPA, C8orf76, CDHR5, TAL1, DCAKD, PARS2, MAGEL2, USF1, NR0B2, THUMPD2, NAA50, KLB, ELK1, ZFAND1, ZMYND12, SARAF, SNRNP35, POMGNT1, NDUFA7, EVI2B, ELOVL4, B4GALT6, TMEM53, QRFPR, TTR, DCAF17, PRRT4, SCAF1, TMA16, IFT25, PSME3IP1, TRIM44, RNF141, INSYN2A, VSIG10, GPR142, DAO, TSC22D2, DLX6, ICE2, POLR1C, C16orf90, KDSR, INO80D, NEIL1
Column: 12864_2024_10722_MOESM26_ESM.xlsx-Genes-Gene_Code

Genes (9): BBS7, TMEM150B, PRDM5, PPP1R12C, GPR148, SYNPO2, EPS8L1, PLOD2, ARHGEF4
Column: 12864_2024_10722_MOESM28_ESM.xlsx-Sheet1-Gene

Genes (121): GON4L, SACS, PROSER1, AUTS2, ZCCHC7, SMAD9, PLOD2, HMG20A, DHRS13, ERF, CNTNAP4, SNX33, SIK3, GABRA2, ANKRD17, SAP18, SIPA1L3, SGCG, SETDB2, MICU2, SEC23A, CBL, SMG6, PAPPA2, PDS5B, NBEA, CREB5, HMBOX1, CSPG4, NHLRC3, LRPPRC, N4BP2L2, ZNF599, TPD52L2, FBLN2, HLTF, ZNF169, SHOC2, VAPB, UCKL1, FREM2, GSK3A, ZNF260, IL17D, ARHGEF4, PCOLCE2, USP34, CIMAP1C, EDC3, ABHD3, MED4, CCDC148, PCF11, GJC2, CALB1, XRN1, PTPN9, STX17, PROK2, P4HB, MAPK1, ERAL1, PLSCR5, PLSCR4, ALG5, PLS1, MICAL3, DNAH12, TRPC1, AGTR1, CAPNS1, OPRL1, KCNU1, SLC25A18, LRRC63, EIF3A, SPOCK3, TNPO1, EMC3, ATP12A, LATS2, ANKS6, TSGA10, PPCDC, UGGT1, TAF4, ATR, ZFP82, NUDT15, FAM168B, METAP1, DNAJC5, CPLX3, EEF1AKMT1, MAML1, OTUD4, QTRT2, ZNF565, SLC9A9, ZNF567, ANKRD42, SLC27A6, ZNF382, LRCH1, PABPC1, HDAC11, ZMYM2, IL1A, TCEA2, GRIK4, RAB22A, ABCG2, GRIP1, SOX6, IQSEC1, CNBD1, XPO4, FARS2, ARFGEF2, BCL2L13, ACTR5
Column: 12864_2024_10722_MOESM29_ESM.xlsx-Sheet1-Gene

Genes (13): ZNF737, CYP1A2, FAM151A, TBCEL-TECTA, CP, CYP1A1, CECR2, ZNF512B, CLCA4, ZNF14, FAM240B, MIPEP, ABCA3
Column: 12864_2024_10722_MOESM29_ESM.xlsx-Sheet1-Gene_note

Genes (110): KRT19, TPO, ITGB2, HCAR2, FFAR2, IL17A, APOBEC3G, KCNU1, ADCY3, DNAH12, ANK2, ATR, IL1R1, ZNF169, BIRC3, LRPPRC, C3, BCAM, IQSEC1, CSF3R, APOC3, BBS7, GON4L, RIGI, IL20, NBEA, SELL, ERCC4, IL12RB2, PTGS2, TM4SF20, EIF3A, NUTM1, CBL, PTPRC, IL17C, STEAP1, FGB, S100A8, TFRC, MMP9, HP, CLEC5A, PNLIP, IFNAR1, SLC27A6, CD86, IL12RB1, LATS2, CCR2, NOD2, ABCA3, CAGE1, IL1R2, SAMD15, SBNO2, TLR8, SELE, CSPG4, THBS1, GRIP1, C16orf46, KRT7, RELB, ANKS6, CP, IL1A, FAM221B, TLR4, CALB1, MPO, TLR9, FGG, S100A9, ANXA1, ITGAL, CSF3, TNFSF4, KLK6, PAPPA2, FGA, NOS2, HLA-DRA, CCR1, ATP12A, ANKRD17, MMP25, CD207, POC1B, PLA2G12A, CD2, ACP5, CEP290, CNBD1, PRDM5, TLR2, PLAC8, ICAM1, S100A12, BCLAF3, CXCL16, CLEC12A, RAPGEF1, ZCCHC7, TBCEL-TECTA, CEP112, TRPM2, MMP3, BTLA, PTGER4
Column: 12864_2024_10722_MOESM31_ESM.xlsx-B_Summary_of_all_LRTs-Gene

Genes (38): CXCL16, FGG, LRPPRC, TM4SF20, TLR8, CLEC12A, TPO, APOC3, APOBEC3G, FGB, TFRC, FGA, BTLA, ICAM1, CP, KCNU1, CD207, BCLAF3, ITGAL, ANK2, C3, FFAR2, CAGE1, CSPG4, DNAH12, MPO, MMP3, NUTM1, CD2, TLR4, PTPRC, IL20, CLEC5A, ANKRD17, ANXA1, FAM221B, TNFSF4, SAMD15
Column: 12864_2024_10722_MOESM33_ESM.xlsx-Sheet1-Gene

Paper: PMC11370307
